Paper: PMC5530319
Source: Rummagene, which extracts columns of genes from supplementary tables. Genes are given as human symbols even where the study used another organism, and not in the table's order.

Column: v1.xml-Table_1-Enzyme
Genes (7): APOBEC3F APOBEC3B APOBEC3C APOBEC3H APOBEC3D APOBEC3G AICDA
